Gene lists read by software from the paper's tables and supplementary files (Rummagene). Names were converted to human gene symbols, whatever the organism studied; row order is not kept.

Genes (216): SRGAP2C MECOM SHE PRORP CDK6 CRIM1 BPY2B WDFY3 VTI1B APPBP2 EDA DDX18 CCNB3 ZNF880 EVPLL APPL2 SLC38A4 MOB3B FMNL3 KANSL3 AMOT C6orf62 ITPRIP ZNF765 JOSD1 IVNS1ABP SV2C MTO1 SMCHD1 SLCO4C1 PLS3 SOX2 ZNF697 RFX7 PEX1 GMPR2 FXR2 SPAG9 TNRC6B DGKH MTOR DCAF1 HDHD2 SERP1 DGKK CIITA SLC23A1 DDX5 CEMIP2 LRRN1 APOL6 PRKAA2 CPXCR1 WNT2 GAB3 PGAP1 HACD4 ACSL4 IL1RAPL1 F11R USP32 NCR3LG1 H2AC11 ADGRA2 ETV1 SOBP GLIS2 ZNF599 ZBED4 SRPK2 NANS MFSD6 TTC7B TBCK SH3D19 RB1CC1 PTPRK SMURF2 TMEM239 PHF3 PIGA CCNT2 INVS ZNF215 CFAP418 G3BP2 TTC17 FGF5 BAG4 NRXN1 MAP3K13 DDX3X EOGT VCF1 FAM241A PNMA5 ZNF829 GYG2 TSPAN15 DDX3Y WBP2NL UBE2W TRNT1 DYNLT3 RPS6KA3 PALD1 PRSS23 TMEM192 ONECUT2 CNEP1R1 EIF4E3 UNC5C PSG8 MAPKAPK5 CDH11 TLK1 THOC1 GCSAM SPTSSA MBP DZIP3 GRIK3 P3H2 KLHL29 FYTTD1 RPAP2 AZI2 ADGRL3 MSANTD7 NEDD1 GART TSHZ2 TMED7 SNX11 LRCH3 S1PR3 JUNB MOBP HOXA1 VEZT SLC7A6OS SLC35E3 CAMTA1 FLRT2 PGBD5 YWHAE ZNF664 NUDT16 CWH43 LRATD1 PRDM6 DDX31 TOR1AIP2 ALG10B NOCT FIGN BMI1 GATA3 SIX4 BPY2C SMAD2 CXCL10 BDNF HYCC1 SRGAP2B PPRC1 PLAGL2 YWHAZ CHST11 PPM1H TRIM36 TET1 BPY2 YAF2 CUL3 ENTPD7 PRTG GPR61 EPB41L1 ZNF385D MDGA1 INO80 KDM6A TMED5 STMN2 RGPD1 IGSF1 KLHL28 BACH2 PAQR3 ZMAT2 OGT C1QTNF2 ASRGL1 ARID4B C6orf132 CACNA2D1 ALDH2 AHCYL1 PTPRD EPHA3 DHX30 BAZ2B PHYHIPL SLC44A1 KLHL3 ACER3 TMEM178B ZNF516 MAGEC2 MTAP CLEC1A GDAP2 PLAGL1 ATRX THRA
Column: media-9.xlsx-GENE_all-Unnamed_71
Caption: the total 64 miRNAs identified, 50 had targets commonly predicted by all three software (**Supplementary Table 7**)

Genes (110): TRIM35 VEZF1 SV2C TUBB1 C18orf63 EPB41L1 SGTB WNT2 RAP2C ETV1 IVNS1ABP STEAP3 TSPAN15 HNRNPA2B1 DENND5A TMED7 SEMA3B TTC17 TMED5 FBXO9 ST3GAL6 YWHAE MLF2 CUL3 SRPK2 PBX1 TNRC6B PDCL SCOC CNEP1R1 RNF146 KLHL3 ZBTB1 PRKG1 EPHA7 ZNF644 DGKH PLEKHF2 P3H2 SIX4 ACVR1C EML4 ACER3 SNX1 AHCYL1 BTNL9 ZNF407 PELI2 CHST11 ZFYVE16 ZNF516 CDH13 DDX3Y USP10 HEATR5A EIF4E3 PIGN RPS3A SNRNP27 CRHBP SOX2 ARID4B PLS3 DDX3X PRSS23 CENPI FAR1 ZNF587B APPBP2 ADI1 TOPBP1 ARMC8 KLHL28 FASLG VCF1 NEDD1 TRIM36 CADM2 FAM13C CRIM1 GJB1 HDHD2 COMMD3-BMI1 RBM39 INPP4B MAP3K13 MAP3K1 SPAG9 ZFP91 NMT2 TATDN3 ZMAT2 SIK3 SAMD12 MOB3B DCLK1 AMOTL1 TSHZ2 RPP30 PLAGL1 SPRTN PRPS2 TBC1D15 PPRC1 LPAR4 F11R AMOT TET1 PDE6C DEK
Column: media-9.xlsx-GENE_all-Unnamed_72
Caption: the total 64 miRNAs identified, 50 had targets commonly predicted by all three software (**Supplementary Table 7**)

Genes (30): DOCK9 CDKN2A AK1 ABTB3 STN1 VAX2 RAB3B DUSP28 TSPYL4 PLEKHG4B MANBA DDX25 SLC30A7 CDYL2 ZNF737 CFAP52 LIG1 TSPAN11 IKZF2 ZNF208 GCM1 ZNF264 GLRX3 GLIPR1L2 CDK15 CUX1 BPIFC BLOC1S2 ELP4 ATP8A1
Column: media-9.xlsx-GENE_all-Ov_miRNA_EV_25
Caption: the total 64 miRNAs identified, 50 had targets commonly predicted by all three software (**Supplementary Table 7**)

Genes (1053): FNIP1 RAI14 DHODH ELAVL4 OPCML TPP2 B4GALNT4 GLT1D1 TCEANC2 KLF5 ARID4B DIXDC1 FAM221A UACA PTBP2 ROBO1 TCF12 VWC2 KRTAP9-8 TMEM74 RNF138 FREM2 KDM6A PDE5A CNIH1 MRTFB DCUN1D2 SMAD1 MBTPS1 PRSS35 IKZF2 DIDO1 CD1C CRIM1 KIAA0319 PHTF2 C21orf91 RD3L ARPP19 CACUL1 MYT1 PLP1 KRTAP4-5 TAF4B SLC25A26 PDCD6IP SAMD4A DLX5 THEMIS AGL RABEP2 HNRNPR MSL1 DCUN1D1 FYB1 DMC1 CASP7 TOR1AIP2 CPA6 RERGL SUN1 MRPL30 TRAM1 PARP3 UBE2W EID2 N4BP2 CAMK2B ZNF326 SON EIF5A2 PITPNB TIAM2 CEP135 TBC1D12 CMTM4 PNISR ONECUT2 TENM1 RHOBTB3 KCNQ4 PHF12 TRIP11 RAB23 ETNK1 RNPEP ROBO2 MAP1LC3B SLITRK1 ZNF827 NETO1 FBXO30 ETF1 ANKRD13C CYYR1 TP53INP1 TM4SF20 EHBP1 ERO1B PTPRB EPHA5 CAMTA1 CHD9 KLF8 LPP NTS SLC24A2 PAK3 NEXMIF CLSTN3 OR2H1 CDC42EP3 MBNL2 COXFA4 SCHIP1 PCLO SEC24D TRIM36 MCL1 NPNT GABRG1 EHF SREK1IP1 CLEC3A PRKAB1 SLC4A8 SKP1 MAPK1IP1L BCL6 SPICE1 PGRMC2 BRD3 CSTF3 ADGRB3 AMN1 EID2B PRDM1 DLEU7 CNTN1 CDS2 HACE1 RFX7 FRMD6 YPEL2 LHX4 FOXN2 SLC25A46 MDFIC SPAG9 ZDHHC21 GRIA2 GRIK1 TMX4 OSBPL11 PPTC7 PAIP1 SOWAHC RETREG1 MEIS2 CYP2E1 FOXK1 GABRA4 NEDD9 CHSY1 ANKRD50 TRIP13 PABPC4 SEMA3D BLZF1 SERPINH1 IPO11 GABRB3 IFNA17 BCLAF1 IRS1 MEGF11 PANK3 AMMECR1L JPH1 HAUS6 TMTC2 HECW1 MGAT4A TENT2 KCNAB1 AP1G1 NASP RIOK1 EPB41L2 FPR3 KRTAP26-1 SNX3 SPRY2 SF3B1 FBXO28 TP53RK MRPL52 EIF4G2 IFNA2 AKAP12 TBC1D8B TMCC3 REV3L GPATCH11 EFNA5 PIK3CA PTGES3 RAB2B ADARB2 LIPA ELOVL7 G2E3 CCDC178 TMTC3 ACVR1 C9orf152 MAPK8 ZNF12 DNTTIP2 SLC7A11 CCDC141 BBX FGF2 FAM171B BICD1 GRIK2 GTF2A1 ACVR2A MCM4 JADE3 DCDC2 LAMC1 CSK TMCC2 TCF4 HEATR5B PBRM1 LUC7L3 MAP4 TRAPPC13 SH3GLB1 ZNF519 IL26 SENP1 STXBP5 MAGED4B C22orf23 EYA3 AFG2A ANKIB1 ACADSB IST1 BBS7 ADCYAP1R1 RPS6KA3 IGF1 MTFR1 CCDC152 PLPP4 QKI ANGPTL5 TM9SF3 TMEM106B CHMP2B ABRA PEX5L TMEM139 PLCD4 PAXIP1 RAPGEF6 PSMD11 LUZP2 PPEF2 SLC35G1 TNFRSF11B USP3 IL6ST PCNX1 CFAP97 NAV1 IFNA4 MCM6 INTS6 C12orf75 LIN54 MAP2 GK LRRC42 PRMT3 RIC1 SPTY2D1 BPHL STK25 NAA15 SEC24A AGFG1 MAP3K1 BCOR TMEM215 ZNF41 RDH11 SETD5 SUMO1 PAG1 TRIM2 CDK2AP1 FAM199X RCOR2 ANKFY1 RABGAP1L UBE2Q1 ITPRID2 CXADR DCX ATP13A3 DSEL THSD7A PPP2R5E GTF3C4 SLC39A8 SMU1 NHS IGFBP5 TYRP1 ACSL3 BPNT1 CDC5L LZIC NOG P2RY14 GOPC PDS5B TAC1 WDR12 RGL1 EBF1 ZNF709 UQCRQ CSNK1G3 EXOC5 INPP4A CALD1 ST13 OPHN1 ICOS SCAI CDNF ZNF518A EOGT GCLM ATP8A1 TLK1 CAMK4 PCGF5 RNF217 RAPH1 SETD3 GDI2 FAT3 GALR1 NT5C1B MAPK6 SELENOI NIPBL THUMPD1 OLFM3 HTR2A MRPS6 LARP6 ITGB8 SCN7A ZSCAN5A ADAT1 PPP2CA RHOH DGKB CREBBP CREB1 ARHGEF6 ENAH SHTN1 BCAT1 HAPSTR1 PDE7A NUFIP2 GPM6A LPIN2 PCNX4 HIP1 CEP120 ATRX ZDHHC23 FGL2 CNKSR3 NMI TSLIG3A SEC22C NIPA1 PHF7 AAK1 PPP1R27 PITX3 ACVR1C MYSM1 SLC30A7 CNTN3 DDO UBA5 RBM39 MRPL19 PROSER1 RAP2A EPB41 ADAM10 SLAIN1 ANOS1 ZNF385B TSC22D2 ACYP2 ARHGAP6 PERP SSR1 KLHL20 DENND6A HELZ RAG1 CORO2B PTBP3 KRTAP9-4 DCHS2 NAP1L2 FZD3 CCND3 TMED2 INTS6L ZNF549 ERAP1 RAP1GDS1 DISC1 PMF1 LACTB2 SLC4A7 ZNF701 XYLT1 CIT PALS1 USP24 TGIF1 SGMS1 FAM8A1 CLIP4 ZMYND11 IRS2 SMAD2 GLP2R FBXO6 FMR1 C14orf132 HBS1L RBM47 SYCP1 CDK6 VLDLR ATP7A CD44 MTPAP POLR2D ARHGEF26 RBPJ LGALSL KIAA0232 SAMD12 YTHDF3 RFK COL25A1 KLHL24 TCF20 KLHL15 IFT20 EPC1 ARB2A NCOA5 KMT2A STAG2 PCDH9 PPIP5K2 MED13 ZNF567 TRA2B AUP1 ELAVL2 HOOK1 PASD1 SHCBP1 GUCY1A2 TRPM8 MSRB3 NDUFA5 SCN3A CD109 AMOT ZCCHC4 PPM1E HEPACAM2 FNIP2 ADGRG6 MSL2 LEPR CBLB ARMH4 PSME3 CDKL5 BAZ1A PCDHB15 TPD52L3 SLC25A30 PPARGC1B TAB3 U2SURP APBB2 ZNF704 DTWD2 PAK2 RHOBTB1 BDNF TYW1 NUDT4 BTC ZHX2 SPPL3 PPP4R2 RBM33 SLC1A4 TAPT1 GRB10 IQCJ-SCHIP1 ELF1 COBLL1 KLHL4 KPNA4 PTPN14 RAB9B ADRA2A RBM3 EIF1AY SEMA3E CISD2 RRM2B PRP4K SFRP1 AGTR2 INSIG1 SIX1 FAM177A1 CEP112 DNAJB4 AXIN1 DDX5 MLH3 PRIMA1 PRKAR2A FAM91A1 ZNF280B SLC10A7 MAP4K5 DOCK8 RPRD1A MAF KIAA1217 AVL9 CLNK KMT5B CD164 LIMK2 COQ3 PCDH18 DPP8 PRKAG2 SEC14L5 TMSB4Y PCDHB7 ZNF626 CLOCK JAKMIP1 MBNL3 EGF MIB1 PAIP2 MAPK14 PHF6 PPIH RAD51B KRABD5 RBM27 MAGED4 PPP1R1C TPD52 NAP1L5 YBX1 CPEB3 NEGR1 ZNF737 KCNB1 TNRC6B NRL MGAT2 DGCR2 CLDN1 SLC9A6 GSTCD DMD POLR1D DPP4 TPST1 AFAP1 SMCO1 PCDH17 CERS3 GALT CREM PRDM6 DCC SOX6 PTPN4 NUP160 C9orf78 SEMA3A LARP1B MAPK10 TBL1XR1 SLC7A14 XK MINAR1 ZC3H12B DNA2 MAN1C1 TFPI2 ZBTB34 CHERP RAB27B GRIA3 KRAS IQCH NAP1L4 CLDN10 KRTAP9-2 DSC2 DLG1 FLT3 EMCN BCL2L13 ZNF148 YIPF5 NEK10 TSTD3P TRIM23 ZDHHC20 SLC35F1 MSI2 GNAI1 CYP7A1 ESRRG ADH1B NCOA3 PDPN SFMBT2 CXCL1 ZBTB20 BNIP2 NDUFA10 DDX46 CNTLN ABCD2 LGR4 CEP85L KLHL42 UNC5D TRHDE NSD1 PURB CLVS2 CXXC4 TRIM33 CNOT6 TRIM67 ARHGAP32 KPNA3 LRRC8B ZFR IFNA10 SNTB2 DGKH DNER KLHDC10 KDM7A LYPD6 NCOA7 TMEM167A RAI2 RAB22A YWHAE MED10 ESM1 PSMD1 GPR63 PLEKHM3 OTUD3 TRIM60 ZBTB24 SSBP2 RBM26 THRB IGF1R USP31 FLII FBXL5 SLK TMOD2 TOX ALG10B CLIC5 GKN2 ALDH5A1 ZCCHC7 NRXN1 OR13A1 BCL2L14 GNRHR MAN1A1 RC3H1 RAD23B GTF2H2 R3HDM1 KCMF1 BCL2 OPTN SEC63 RFPL4B POU2F1 ASCC3 DCLK1 TRIP12 FHIP2A KBTBD11 KALRN PDK3 SLC71A1 CADM2 KCNJ13 FXR1 CUL4B ELMO2 SSR3 SPIN4 CFHR2 RHEB TSTD2 RNF212 LEPROT RAPGEF5 NCOR1 HDAC2 SMG1 GAB2 MYO5A ARMCX5-GPRASP2 PHLDA1 TYW1B MXD1 ADAMTS5 DCP1A SLC16A7 HOOK3 EBF3 PELI1 PIEZO2 NDUFB6 MBLAC2 THAP11 TEX30 FSD1L ZFX SBNO1 RORA GPC5 NEDD1 DPY19L1 PRTG ASB11 CC2D2A GABRB2 SDC2 CNTNAP4 SIRT1 ZNF280D STOML3 SYNJ1 DENND4A CHMP5 CES5A SMTN TANC2 ARK2N BRWD3 AGO4 FAXC AP1S3 NECTIN3 FGF7 PHC3 HNRNPLL FNBP4 TRIO SLC38A11 PTGDR PGR QSER1 ANGPT1 CHL1 TMEFF1 PLA2G5 HACD2 ELAVL1 ACTC1 CCDC170 VIT THBS1 GSE1 AGPS C1GALT1 UNC119 ELK4 RTN4 MATCAP2 TENT4B NFAT5 ERBB4 PABPC5 SMURF2 YPEL1 SENP6 PCBP4 PLCXD3 NUDT5 MPHOSPH9 NFXL1 NEUROD1 LSM11 FRMD4A SLC7A2 ACER3 CCDC80 SCN8A ERBIN YWHAZ REXO5 IFNA16 NTRK2 CSMD2 SVOP CAV1 GALNT1 TMEM98 ENPP3 DPY19L3 KCNMB4 FAM76B LCORL COL19A1 SLC44A1 GPR19 TM7SF3 SLC25A31 TUBD1 LEKR1 APPL1 GNAS HNRNPH3 RPS6KB1 PSMD12 RBL1 ELK1 ZNF277 LIN7A SAR1B GPR12 ATP9A MIPOL1 KBTBD3 ORC2 CSN1S1 SP1 TRIM24 PIK3C2A CBX5 ST8SIA3 ENOX2 DOCK9 BRI3 FAM168B SLC35F5 RHOU DNAJC5 VGLL3 AKR1D1 PTEN ARFGEF3 DNAJC8 TOX3 DACH1 COPA RPRD2 MASP1 PAWR TNKS LYPD1 SPRED1 ASTN2 ZFAND5 TAF9 TEAD1 ZNF445 PPP2R5C COL5A2 CNOT6L C1orf198 TP63 PAQR9 RUFY2 EPHA7 GLI3 NKAIN2 PAN3 GFRA1 RGS1 LIN7C ST6GAL2 LCLAT1 TMTC1 ZC2HC1B SLC38A2 KBTBD8 MKRN1 MBNL1 HHIP ZKSCAN8 CNN2 MCPH1 DLX2 TLR7 ZEB1 ADO WHRN KIF5B VCF2 B3GNT5 ATP6V1G3 MAP1B PDE11A SREK1 PCMTD2 AVIL MED14 HMGCS1 BMPR2 CTBP2 PSIP1 PREX2 FKBP1A HTR2C ALG2 STRN LARP4 AMMECR1 SLC24A4 RO60 TBC1D15 METAP1 ZBTB44 URI1 RPS6KA5 RBMS3 KCNN3 BMPR1A N4BP1 GTF2H2C C1D PRKACB LGI2 AK2 KLF12 CUL3 GPRASP2 PRRC1 LRP12 SLC2A12 ZNF518B MPEG1 SLC4A4 LGR5 NTAQ1 TBC1D9 FGF23 TRPS1 BTAF1 LRRC8C ZBTB41 AUTS2 ZNF468 PPM1L LSAMP TMED7 S100PBP SLC8A1 ANP32E TENT5A CCNJ PLCH1 CXCL10 KANK1 PHIP FBXL4 ADGRL3 SIGMAR1 PSD3 CUX1 RALGPS1 BIN3 SLC6A4 NEK7 TGFBI THSD7B SRSF6 SPART GCN1 NYAP2 BHLHE40 CWC22 FRMD5 PPM1A PCDHB12 PRDM11 MAFB RNF103 LYSMD2 NOL4L CPNE3 RSPO3 IFT81 SLC26A7 REV1 DENND1B TRIM66
Column: media-9.xlsx-GENE_all-Unnamed_75
Caption: the total 64 miRNAs identified, 50 had targets commonly predicted by all three software (**Supplementary Table 7**)

Genes (525): OR2M3 CACNB4 PHF21B GARIN1A DPF2 VEZT ATOSA EXOC5 SNRPD1 RPS23 NDUFV2 NRP1 NCS1 RNF157 APOL6 KALRN TMX3 BMAL2 DLG1 NCAPG2 UCK2 TMEM242 ZNF546 CDC20B NF1 EIF4EBP2 ATP8B4 NAA50 EPB41L4A CTNNAL1 SIRAL2 MAFG CIBAR2 UPK1B CALCOCO1 GSK3B TSPAN3 FAM78A PPARG SIK3 CFHR5 NTSR1 SFT2D2 FKBP1A EIF3L PABIR3 TXNRD1 SACK1F SBF2 SMG7 ALDOB NELFE KLLN LYSMD4 KCTD16 ATP2A2 SYAP1 PLEKHG3 LHFPL5 GFER SLC6A11 PDXK MECP2 FMN1 CTSH TRIM33 DRC12 MALT1 SPN DNAL1 HEATR1 STAT2 CDH23 TMC2 ALG2 EOGT KLK10 ITPR1 FBLN1 WDR73 GID4 AKAP11 MIXL1 SORCS1 ZFX CORO2A SYNE3 PNMA5 ZNF483 TRUB1 PDE12 SELENOI ATP7A KY BCAS4 FAM32A CRLF3 LNPK RAB3IP FPGT NEK1 ZNF880 PIAS4 ACBD7 STXBP5L STK25 FBXL18 GVQW3 CMC1 PARVA MCM4 ILDR2 FBXO45 MEAK7 FASTK MDM4 ARFGAP1 GORASP2 CLIC6 SLC38A2 SPPL2A RPL37A ATG16L2 RNF149 ARHGEF40 ABCC8 CENPC GGA2 BRI3BP HSF2 RMP64 BRWD3 WWC2 SLC2A14 RICTOR SEC22B MED15 KLB ANKRD6 LRRC14 CTC1 TRIO DIDO1 LIG3 ANKRD46 GPR63 RPP14 PRSS51 NFATC3 FAM184B MFN1 PIGG PDGFRB GNB1 CHD3 AMDHD1 PLLP WNT4 RAPGEF6 TMEM201 RAD50 MICAL3 ABLIM1 PSME3 REPS2 CACNA2D3 LBH CD109 FAM131A CLPB SLC4A9 ACSL3 HEPH QTMAN GFRA1 MED19 ANKRD11 RALBP1 SAP30L OTUD1 ZBTB8B ATXN7L1 PTCD2 SLC60A2 TMEM161A TCERG1L ZNF320 CHD9NB COA8 ZNF736 SLC66A1 GALNT13 IL1R2 ETV3 AADACL2 PEDS1 PLAA TBC1D24 INHBC HSPA12B ZNF8 TMEM132B KDM2A BCAS1 MEGF9 PPIL3 SERP1 TTC7B SLC11A2 BRCA1 FTO FARP2 GAS7 USF1 KCNE5 CTNNA3 ODF2L ZFYVE1 PPIE VWA5B1 MLLT10 KIF6 NDRG3 PTPRK CTDSPL2 CYP21A2 TMEM130 GP5 CPNE3 TMEM233 LRRC15 ENGASE ITGA8 LRRC55 ESR1 SLC30A1 SP7 THADA SARNP ZKSCAN2 CCR9 CYP4A22 PKHD1L1 SPX ERN1 GPATCH2L PAQR5 SREK1IP1 DMAC2L MED1 ENAH AASDH PRORP ZNF283 SCRG1 TGIF1 FMNL3 ZNF324 FAM8A1 ZNF615 RBM28 AP5M1 EMC8 SYK FBXL20 SYNCRIP TIFA OR2AT4 USP14 TSHR PRKD1 SH3TC2 ARHGAP42 RPGR SH3PXD2A CLDN18 RNF180 YLPM1 TNFSF15 SUMO3 PAGR1 PPP1R8 MOB1B PAICS IGSF5 ZNF300 COX15 OLFML2A FBXO39 KCNK6 CCN4 PSMB2 KREMEN1 JAK1 PLXNB1 B4GALNT1 ZNG1A XKR4 LRP8 CYB561D1 KCNN3 MRPL11 CAMSAP2 SMUG1 NFATC2 BEST3 DUS4L ATXN2L PHC1 PLPPR5 OR8J2 MAPK9 PIGN ZNF585B CHL1 KCNK10 PLA2G2D RHBDF2 KIF5B NCKAP1 MBNL3 ILDR1 MRPS25 GLI3 UBA52 PSME4 SLFN13 NEK9 STN1 CA1 SEMA3E TRAPPC9 RIF1 TXNDC17 ABHD1 C1QTNF6 MCCC2 CDC42EP3 ZNF264 ITPR2 PLEKHA1 MICALL1 PISD NUDT3 BRWD1 SPDYA PRSS16 CCDC141 TMEM18 ALDH3B1 PAG1 STK10 PIGT TMEM161B SIRPB2 BLOC1S3 TGFBR2 SYNPO IRAK2 MAGEA8 HSD17B4 CYP4A11 ITGA4 OXNAD1 CYP4F3 VIPR2 TTC19 SLC44A1 MED24 CDH3 ARHGEF3 C3orf70 AGBL1 POLDIP3 GPALPP1 TTF1 GORAB PANK4 PPOX MAP4K2 NFIB SYNM LYRM9 TUBA1C IFT25 SLC25A38 AFF3 RYBP SIRT3 DCUN1D3 SCO1 ERCC6 BCDIN3D CSNK1A1 ZNF93 TENT5A FHAD1 RBM20 TRIM5 FANCD2 NLRP1 PTBP3 LPCAT3 RAB11FIP1 NCAM1 ESPNL DCX ZBTB24 RBSN CAPZA2 DCTN5 HIPK1 PGAP1 PTPN14 KCNJ10 CCNI PCP4 CDK2AP1 UGCG ERCC6L2 SORBS1 CHAMP1 CREBZF GPR174 PLAUR HTR7 DTX1 LCA5L DDA1 ZNF727 STK36 ODR4 FAM20B NCBP3 ATP2B2 RPL27A SH3BP2 HDAC2 PTPRO POLR2D ABTB2 TMEM41A ARHGAP36 ZFR2 SERPINB11 ZAN DGKD NMU KIF1B SSH1 ITFG1 CEP43 GRM1 PLXNA4 FCGRT C2CD2 SMCHD1 YAF2 VPS26B NR2C2 REV3L PDGFC LRRC25 LAS1L TGFBR3 AGL ZBTB20 WDR33 SYN2 BAK1 KPNA4 NEK4 LSAMP UBE2R2 SEC22C RAC2 LIFR TRIM72 FGB EFHC1 CLASP1 IL33R ZFYVE19 ELK4 CASK OGFRL1 RNF207 H3-7 RCSD1 REPS1 SYT14 HEATR3 KCNN4 HERC4 FAM9C NTRK2 BNIP3 RAB3C FRK ZNF160 TCEA1 GOLGB1 HBP1 DAW1 PNPO CPLX4 LMX1B RALGAPB APH1B OR14J1 ZFP14 LSM8 CIPC GNL1 RILP ANP32A SLC28A3 NWD1 ARIH1 ST7 SMAD3 KIAA1958 PCLO FNDC3A FXN
Column: media-9.xlsx-GENE_all-Ov_miRNA_EV_26
Caption: the total 64 miRNAs identified, 50 had targets commonly predicted by all three software (**Supplementary Table 7**)

Genes (1123): PTPN14 TMEM165 SFRP1 TBC1D23 FLI1 HOXA1 NHEJ1 PAOX USP9X ZBTB24 NIPBL RELN CSNK1G1 PTPN9 IFT22 FAM227A PAICS ATP2C1 LRRC19 FNDC3A ZDBF2 SPATA18 SLC2A14 TAF7L RICTOR CDHR4 TBC1D19 TSR1 RNF215 AKAP11 ZNF681 RBBP4 SH2B1 SASH1 CBL EBF2 KMT2E RBM28 TEX9 UBE2D3 MAFB NUTM2D CATSPERT XPO5 PHACTR1 FAM181A HSD17B12 ADIPOR2 BMF APC KRTAP1-5 FHIT ZNF283 SMAD2 EIF4G2 CCND2 ERMAP CACNA2D2 PNISR TCEANC2 SLBP SENP2 CTNNA3 PRORP GFPT1 DSG2 HEPH ATPAF1 SRGAP1 SCFD1 CERS3 ZFY SERBP1 SCG3 STXBP5L REV3L G2E3 DOCK10 CHGB RUMY1 PTEN NR2E3 CDK8 CPT1A UNC5D IFT70B LCA5L NAGA DLX2 TBCEL IKZF3 PURB QKI SLFN13 STXBP6 PALLD CHAMP1 SCRG1 TMEM71 TMED8 KPNA3 PAQR3 RSF1 RABGAP1 DCAF4L2 CCPG1 TTF1 SYCE1 MBNL1 SLF2 GABRA1 ACVR1 KHDRBS1 RALGAPB SUGT1 ITGA6 SLC38A2 CYBB NRBP2 CHD9 STEAP2 UBN2 KHDRBS3 CLASP1 TFRC LRCH2 LSAMP SORBS1 LMBRD2 GM2A APOL6 SYNC METTL8 CA5B NDFIP2 AGO2 PSMB2 KDM3A ESRRG INTS8 OSER1 MBNL3 PLD5 LCE5A GRID2 TMEM242 MLLT1 TDG CDK5R1 CKMT1B SKIDA1 LGR5 RNF169 KLHDC8A NCOA1 ZNF180 MOB1A BRWD1 ATP2A2 ZBTB37 LAIR1 OTULINL SEPTIN7 ZNF451 APELA XKR4 PEAK1 TMPRSS12 FERMT1 GAREM1 BEX4 GCC1 COMMD7 KBTBD7 FAT3 HMBOX1 CAND1 C6orf120 ULK2 RAPGEF6 LCOR PCSK5 EPHA3 CNTD1 PCNX4 SLC9A6 RPL22 TUBB1 RDX ZNF597 SLC36A4 SERP1 CCDC80 ZNF618 ERCC6 ZNF81 PCGF5 PTPRG GABARAPL2 GALNT5 GRM7 SLC16A2 ZNF75A FBXL5 CELSR2 ZC3H12B MYBL1 MOB4 PPID GULP1 SEMA3C SLITRK4 PHTF2 RNF145 NCR3LG1 VANGL1 PIK3C3 TAOK1 C10orf67 EPB41L4A TMF1 MIER3 FLRT2 PLLP DIP2A LOC102724023 PNPO AP1AR HIVEP2 SYTL2 SH2D1A TMTC2 ZNF154 MGAT4C DHODH NXT2 EPHA5 RMP64 SOX11 AMOT TEC ARPIN PET100 RAD23B RIOK1 AQP11 ACOT13 PPP3CA FGF9 VPS26A CDH2 KCNN3 ZNF155 MARK2 ZFX SPATS2L VMA21 CDH11 SRR SNRNP27 HEATR1 NF1 CCDC18 MEDAG TMEM170B ENDOD1 HNF4G MPHOSPH9 CLEC5A ASAP1 SARNP GUCY1A2 MFAP3L ENAH SGIP1 MRPS25 PCGF3 ITPR1 SPP1 SYNCRIP USF3 DYNC1LI1 SLC4A8 WASHC4 LEMD3 DCX NRG3 RNF138 INIP GPM6B PRIMPOL ARIH1 ZNF182 PIAS1 RUMY4 CDH13 MPZL2 KCNJ6 H2BC18 GLI3 CLTC NCBP3 BMI1 CEP192 CAMK2N1 DMD MYEF2 PLPPR1 NECAB1 TGFBR3 MREG RET NEGR1 MED9 HSPD1 TMPRSS13 SLAIN2 DNAJC7 RAB11A CDK2AP1 TAF5L RIMBP2 STOX2 GPCPD1 COPS2 CACNA2D3 ASXL2 DUSP6 ALG11 EIF1AX APPL1 F8 TAF9B STXBP1 STAM2 YY1 MCTP2 MDH1 CREB5 CLNK ZNF441 FABP5 MYOCD GABRG1 TTF2 TAB3 SPPL2A LRRC55 ELAVL1 GOLGB1 ZDHHC2 EVI5 DESI2 EIF5A2 ARPP19 PTH2R ZNF106 SRP54 TMEM178B R3HDM1 ICE2 GKN2 SLC35F3 ICOS STAG2 HERC3 SLC4A4 PDE10A DPP10 RAB2A PANK1 PTPRR KCND2 ATMIN LRP6 PGAP1 DCUN1D1 FAM216A DCUN1D3 RBM20 HMGCS1 FXR1 SSH1 MTAP EPG5 DYNLRB1 TMEM50B PLPPR5 GNAI3 MRS2 COL9A1 FAM220A HSP90AA1 WDR17 BCDIN3D SLC6A14 TUBA1C DCAF12L1 TUSC1 CTBP2 ATP2B2 EFS EMC8 GLYAT C4orf33 THADA IGSF11 SPRED2 MAGEA8 LRRC28 CEP97 MLPH KBTBD3 ZNF582 PTPRD ANXA2R TRMT10A TRIAP1 AKAP10 DPPA4 EGF RTL6 UBA52 RASSF6 PPP1R2 NR4A2 USP28 BDP1 TMEM161B PDPR ZDHHC17 DCC MMP16 SPDYA CYP4Z1 GRIN3A STK3 RARB WDR72 MCF2L2 SYN2 INHBA ZNF528 FBXO11 IGFBP5 CA12 RBMS1 MUC17 OPALIN DCAF4L1 WBP1L SMURF2 NFKBIZ EPB41L3 STK36 HSFY1 ATRX SLC22A5 ZBTB44 PEX10 ZNF644 MAP1B PLAU CPNE8 NUP133 HERC4 SLC7A11 SH3BGRL2 DCTN4 BRD3 SRPK1 PDE12 DMAC1 TUBA1A ANO6 ZNF814 HS3ST1 ABLIM1 DIO2 CDKN2B MEIKIN TUBGCP4 GPC4 CADM1 PUS7L EMSY TPM4 FASTK AMDHD1 IGF2BP3 PARVA ARHGEF38 THAP5 LSM14A TSPAN16 KDM2A ZNF713 PRTG MAF GPR180 KIF5B RC3H2 MAPRE2 RTN3 NFATC2 RAB3C SIRPB1 PRP4K POP5 GCC2 ZNF546 CALCB LMBR1 FAM32A PMF1 GUCA1B AGO3 UBE2R2 MRGBP DMXL2 ZNF623 INO80D G3BP2 ATF7IP2 CCAR1 ANKRD12 PCP4 ELMOD2 ANKRD29 MAP2K4 GAS7 SERPING1 FGF2 RPS27L VGLL3 NDST4 LHFPL3 VEZF1 FAABTP TET2 PDCD1LG2 BEST3 CRB1 ASAP2 NHLRC2 CEP57 KCMF1 TRIM6-TRIM34 ZPLD1 CYP4A11 STXBP5 NMU OSBPL10 PHC3 MCCC2 VIP COX15 SEMA6D ALDH1A2 MTCH2 KIAA0753 FIGN SSR1 SCN8A SF3A1 SPAG9 NFATC3 GRIN2A EIF3L ZNF207 SLC2A10 BZW1 FAM149B1 TMEM209 DIP2B NUCLEOLIN TRAK2 SMG9 GABPA SLC28A3 EXOC5 HELQ TBC1D14 GABRA4 NAA15 HIKESHI TLK1 RNF38 HOOK3 HDAC5 MECOM CATSPERB RBSN CD1E ZNF615 CTDSPL2 CFAP263 SV2B SLC40A1 FKBP1A CRLF3 ARL4C MAP3K2 B4GALT5 DMAC2L LETM1 NAALADL2 ADAM12 PRKAA2 GPR63 NAPB MED6 ZFYVE1 RBM27 KCNV1 RPL4 TMBIM4 SLC1A2 PLAG1 FGF14 ATP8A1 GMCL1 GPRIN3 AADACL2 PRKAG2 KLRD1 VGLL4 PDGFC TNRC6B FGF13 ARMH4 CAP2 PMP2 METTL2A MEF2C KCNN4 PIK3C2A NDC80 UCP1 HAPLN1 SOAT1 GRK7 ZNF701 KCND3 VLDLR TNFRSF13C FBXO22 PTGR3 DGKK FCN1 C1QTNF6 PAH RPS3 LSM11 ZNF277 TMEM41A MAP4K4 STAT1 HNRNPH3 PRR18 CNKSR3 CNTNAP2 SMG7 HMGB1 MUC21 LUC7L3 KATNAL1 SSBP2 RPL10 SCO1 TNFSF4 MYO5C HCCS ZBTB10 ENOX2 OLAH VWC2 ZNF407 LRRC9 BACH1 TWF1 SYT2 PTBP2 ACVR2B SEMA4F YPEL5 NANOS1 VPS53 KIF1C SLC16A1 UNC13C UHMK1 NUDT3 POU2F1 CPNE3 UGDH FPGT LANCL3 IGSF5 MYOZ2 FRK MANEA MPZL3 ATP7A ATP8B4 UBR5 DST RPS6KA5 TP53RK ACKR2 LSM8 RCSD1 UBE2D2 INPP5D IPCEF1 MYLK4 KREMEN1 UBQLN2 NAP1L1 PAIP2B UBQLN1 SERPINB11 EDEM3 FZD3 ZNF891 CAV1 LAS1L KLF12 SLCO4A1 LNPK TRIM13 ASH1L RAPGEF2 NAA50 MIB1 CRIPT PLAGL2 TRPS1 SKA2 CCDC91 PSMD14 SMIM15 ZNF292 DGKH B4GALNT2 GNB1 FUT8 ENOPH1 FER ZDHHC21 COL12A1 PPM1L TMED3 LIG3 CFHR5 NDC1 USP6NL PAWR TUSC3 KCNC1 PKD2 VPS35 ZNF322 ATP10D DYRK2 ARMC3 SENP8 CFAP95 RUMY3 PPM1A AK3 FZD4 PDE6A CLCN4 ANGPT2 CREBRF ZNF419 FAM204A ETV1 TENM3 TMEM126A ITPR2 NFE2L3 MLH1 HTR7 URB2 ITFG1 STRN OAS1 CTCF ZNF670 RAG1 CLASP2 TYMS AZIN1 HIF1AN XK CXXC4 PRKCI MED13L ISX GOLPH3L ZNF300 SPOPL CCDC69 STON1 ZNF706 FMR1 LYRM9 HINT3 KLHL14 TMEM106B PPP2R3C ATG2B RFTN2 MTUS2 TLL1 RAB35 PSMC3IP NKTR UFM1 WNK2 MAPK1 PLEKHA3 UBASH3B PCSK6 CBX5 PRDM2 B3GAT2 ZNF880 DOK5 CYP4F3 RNF149 HMGN1 SDHC NFIA REL PTN TPBG IFIT3 WDR7 TRAF5 PLSCR4 SLC5A3 PCDH9 HMGCLL1 DNAH8 GRM5 KRABD5 HLA-DPA1 OGA CERS5 DLGAP2 NUP50 ANP32B WASF2 DDX3X TSSK1B ZC3H13 NOVA1 BMPR2 ZHX3 LRRC15 UCHL5 AP5M1 CSMD3 LYSMD3 PZP FBXO39 CKS2 RBPJ LDLRAD3 CALHM5 C1orf116 GRIA2 CCSER2 VCL SCIN COMMD8 ZNF773 ATP6V0A2 TMEM47 VPS37A CHL1 APPBP2 CDKL3 DGKB CMPK1 EOGT ADGRF1 TRMT9B AP4E1 PPIP5K2 CANX DNAL1 MRPS10 GTF2H5 HUNK EIF3M TRPC1 RUMY2 HDGFL3 PPP1R21 GASK1A RAD51AP1 HSPA4L CCDC144A ARHGAP29 TNPO1 CDK9 PRUNE2 BOLL SLC44A1 STK35 SYT14 ACSL3 SPIDR GSK3B PPP1CB NUDT4 SAP30L B3GALNT1 MINDY2 XPO4 PALS2 PCLO ANKRD46 PTBP3 TSHR MAP3K20 NOP58 OTUD1 TPP1 STIL SON SHOC2 HIF1A AHCTF1 WDR5B FOXN2 NUP37 IRAK4 ZC3HAV1 NEK9 LIPC IDS GALNT13 UBTD2 TSPAN3 CTSS STEAP4 GATD3 PLAGL1 SLC22A16 SETD6 MDM2 ZBTB21 TWIST1 FAR1 PFKM TOMM20 KCTD16 CFAP97 MRPL35 PPIL3 SAMD5 DCLK1 IL6ST MAP3K7 TRMT1L NCOA7 FOXN3 ATG4C MED13 BTBD1 SPIN3 GABRE PCDH10 THSD7B NTRK3 TMEM135 LUZP2 FBXO30 THAP6 ZNF148 GCFC2 ZFP82 RNF122 ELMOD1 ANTXR1 KCNMB4 USP14 ARHGAP5 ETS1 PGRMC1 PPIG ELF1 PDE4DIP CREB1 FBXW2 DNAI3 FNDC3B FAM162A CENPN DGKI CEP43 STX7 LIN54 ARHGAP6 SLC30A1 MLF1 RIF1 FST TBX18 RNF157 NFIB FOXP2 STAMBPL1 NECAP2 GRK5 ZBTB26 ATF7 ARL6 HDAC2 TENT4B NCKAP1 INTS15 CUL3 SRSF6 PAXBP1 FAM9C MCC TRMT5 CREBZF SH3PXD2A UBXN7 SLC39A10 ZDHHC20 KCNJ16 FMNL3 HS6ST3 TXNRD1 THAP1 NFAT5 GMNN LONRF2 CLIC6 CD2AP SYNPO CALCOCO1 CNIH1 UQCRB RHOBTB3 GYG2 WAS RCHY1 NEXMIF SNRPD1 MTIF2 ZNF609 GABRP XRN1 GRIN2B TMEM59 NETO2 FRRS1L FBXL3 HSF2 XPO1 ZNF491 CYP4A22 CTNNAL1 SVEP1 BCAR3 HSDL2 ZFP14 FAM229B SRSF1 PTK2 ZNF521 COMMD10 PAG1 RAD1 IPO8 HDIP1 SLC35E3 CLOCK CRK YWHAB HELZ ZNF605 PIGN TET1 CHRNA3 SLC35D1 GREB1L NDUFA1 KMT2C ZNF264 PHYHIPL ADAMTS16 HLF METTL17 KAT6B TMEM200C CENPC TMEM65 RRM2B RAB3B TENT2 GABRB2 CASK USP49 ZNF429 PANK3 GFRA1 CERT1 BRIX1 SEC62 SOD1 FMN1 NRBP1 ACSBG1
Column: media-9.xlsx-GENE_all-Unnamed_77
Caption: the total 64 miRNAs identified, 50 had targets commonly predicted by all three software (**Supplementary Table 7**)

Genes (250): ATG3 AMDHD1 TMEM129 SMG7 CLTC G2E3 ARHGEF7 PDE10A RAB11A CPNE8 ATF7IP2 NEXMIF THOC2 NR4A2 PAG1 SLF2 TRIO ECHDC2 LAIR1 SGIP1 KIAA0825 RBM27 SLC36A4 IQCJ-SCHIP1 RMP64 COL9A1 PTTG1IP DCUN1D3 PLAGL1 GABARAPL2 UQCC1 PDGFC VGLL4 TRIM62 GULP1 RNF19A RNF144A DPH6 RUMY2 PGBD5 FUT8 ACVR2B SYNPO ZNF609 KRABD5 ZMYM4 ARPP19 LRIG1 ETS1 PCDH11X CCND2 SSR1 TAF5L RICTOR SLC9A6 SOD1 SLC22A16 FAM110B INO80D CAP2 TLNRD1 PTBP3 TNPO1 RPS6KA5 GUCY1A2 FBN1 PRKAG2 CNTNAP2 CHD3 KLF12 AMOT ADAMTSL1 SCHIP1 CEPT1 ELMOD2 KIF5B SLC2A10 STXBP5L GLI3 LRCH2 PCLO G3BP2 FIGN SPATS2L DIP2B KCTD14 NFE2L3 NDUFC2-KCTD14 DGKH MOB1A PFKM WWOX RAB11FIP1 ZFX PANK1 FNIP1 GLYAT TWF1 DCC BTBD1 CHL1 SLC35D1 TRIM6-TRIM34 TPGS2 DZIP1 MIB1 RBM20 CETN2 MINDY2 MKRN3 SERP1 THAP1 PLPPR1 HMGN1 UGDH FBXO11 PTPRR PTPRG BDNF KSR1 MMAA SLBP LEMD3 MRPL35 RBM34 HDAC8 DIO2 RUMY3 FPGT MBNL3 KPNA3 CTCF DCAF12 COMMD10 UGGT1 DUSP6 KCNJ16 MED13 ZBTB20 RNF169 KCNJ6 APELA GABRA1 THSD7B PALLD MAP1B NETO2 MTPAP OSER1 BOLL ARNT2 CNTD1 VMA21 SSBP2 SMIM15 RUMY1 CAV1 SKIDA1 HIF1A NDUFA1 RRAS2 ZBTB10 TRIM34 ANKRD12 TTF1 ATOSA ARMC3 ALDH1A2 FZD4 CACNB4 URB2 PDCD1LG2 DST CDH2 SPP1 TRPC5 NFATC3 KCNJ10 HAPLN1 RALGAPB HIVEP2 ZBTB24 NFAT5 TPM4 TMEM65 GLRX3 CLOCK CYP4Z1 FNDC3B ZC3H12B NEGR1 IFT22 USP49 ADAMTS16 EPHA3 CKS2 HIPK1 LUC7L3 MRPS5 STK35 QKI RUMY4 PLPPR5 PLAGL2 TOMM20 FOXN3 MIER3 PNISR OLAH GRM8 SORBS1 BLZF1 FABP5 DNAL1 PHYHIPL EIF3L PAXBP1 FOXN2 UBE2D2 IWS1 PARVA DGKB SERBP1 SLC22A5 IDS LRRC28 SYT2 TMEM178B APOO EBF2 TSNAX NCAPG2 ITPR2 NRBP2 CDC37L1 DIDO1 NR2C2 CREBZF RNF157 CBX5 SLITRK4 SLC35F3 NDFIP2 SLC6A14 MKX CTBP2 TBC1D23 SHANK2 GASK1A SCG3
Column: media-9.xlsx-GENE_all-Unnamed_78
Caption: the total 64 miRNAs identified, 50 had targets commonly predicted by all three software (**Supplementary Table 7**)

Genes (33): LDHC DCLRE1C HCN1 SKP1 PLEKHA8 CCDC85C MGAT4C MFAP3L BRIP1 CFDP1 PLA2G12A IGFBP7 DCAF10 ZEB2 CPNE3 SERPINA1 KPNA5 AKR1C3 CALCR SLF1 NANOS1 ZBTB20 DNM3 SENP6 KCNQ5 FAR2 AMMECR1 MLH1 F8 MRPL42 NXPH1 CHD7 PIGT
Column: media-9.xlsx-GENE_all-Ov_miRNA_EV_27
Caption: the total 64 miRNAs identified, 50 had targets commonly predicted by all three software (**Supplementary Table 7**)

Genes (557): AICDA PSME4 FLT3 WDR72 PSMD1 GTF3C4 METAP1 H1-0 PDZD9 SMC2 DYRK2 ZSCAN31 OSBPL6 KIF2A ZIC3 POU3F2 ZNF140 ZNF385D TRIM64 VWC2 RPAP2 SIN3A PALS2 NLGN4X SORD CT47A4 CDH7 ZNF564 GLIPR1L1 SBNO1 ERLIN1 BMS1 EPHA5 GTPBP10 USF3 MPZL2 BTN2A2 EFR3A CT47A9 EIF2AK2 TSHZ1 MTX3 ZNF675 TBCK TOGARAM1 CUX1 ACAN LPP EXT1 CSMD1 SYT14 CCL22 TNRC6B ADCY10 STEAP4 CDYL2 KCTD3 TEX15 HUS1 AMMECR1 ZNF652 HECA SOAT1 MOCS3 VPS53 CHRM2 NTRK3 BCL11A DHX33 DIS3 MBL2 IL1RAP PPTC7 CALCR RNF125 USP27X HCN1 ZNF585A RPL37 PARP8 LPGAT1 ABCC9 ZNF697 TOR1B FGF13 ACSL4 SEC22A PANK1 CDIN1 RNF111 TENM1 ZNF529 HAS2 DNAI3 NBPF14 CWC27 TRIM44 FERRY3 P2RY1 PRDM16 DIAPH3 NOVA2 SYT16 LMLN PCDHB13 USP38 C5orf47 CYP2U1 LANCL3 ZNF582 MRS2 SNX13 EBF1 DAG1 ADGRE3 TMEM106B OR52E5 PAX5 AGFG1 REPS1 AK4 PAX3 MEAF6 CHMP7 HNRNPA2B1 NKX3-2 MEF2A TERB2 ZFP14 CACNB4 TRPS1 HOXC5 DYNLT5 DIS3L AJAP1 ZKSCAN8 TANK HOOK3 SLC30A4 TMEM168 GCNT1 TMEM192 ROBO2 SLFN5 MEF2C CNN3 PCDHA10 ZNF664 GYG1 DNAJC17 ZNF280D NADK2 GUCY1B1 CCDC179 KLRD1 NEUROD1 HBS1L TLCD4 FGD6 ZNF773 TMEM161B OPCML KCNQ5 CACNA1D ZNF599 ENAH SHANK2 SPATA18 UBXN2A MCF2L C3orf38 MEGF10 PUS7L SLC25A32 ARPP21 PAICS SOCS4 RAB10 SETD5 ATP8B2 CT47A10 NEIL3 ZNF382 KCTD16 EPB41L4B BCAT1 NAV3 GDAP2 C5orf15 PPP3R1 UBR2 ROCK1 PCDHA4 STK35 IYD TNRC6C CDH2 WSB1 CELF4 GABRA2 HYCC2 CAPS2 SPAG16 VCPKMT POLI MB21D2 STAMBP RGL1 MEX3B STK38L PITX2 SLC1A3 SLC25A16 LPCAT2 CDKN1B CACNA2D1 ZNF275 ALPK3 MOSPD2 LRP2BP FOXN3 ZNF93 ZNF99 HSPA4L GPRASP3 CNKSR3 MCOLN3 RGS17 UNC5D GMPS DDX50 TDRD3 EBF3 HAP1 LIN7A TP53TG3D SYNE3 LMBRD2 RGS5 DEPDC5 CAT SEC23A PLGLB2 PHLPP1 LRP1B AP3B2 CRCP PAX6 MBD5 SERF1A GGNBP2 GPATCH2L GFPT1 TMEM45B POC1B HGF KCNA4 ADGRL3 RTRAF FGF2 WASHC4 EYS NAIF1 CT47A3 RBL2 CEBPA FGF14 PFDN4 TCF4 DSEL SHPRH STX7 OPA3 ABCC12 CLDN23 PCLO IGFBP7 SF3A3 STT3A TRIM55 CFLAR GUCY1A2 PDE4DIP NR2C1 RIC1 CLK1 KPNA5 LLPH REV1 MED4 CT47C1 ERG PHF20L1 NRK TP53TG3 KCNJ6 HNF4A CLPX TP53TG3E PCNX4 HHLA2 MINDY2 ADGRB3 BACH2 KLHL42 DMD CTTNBP2NL APOBEC4 TRIM33 PITPNA FNDC1 NLGN1 SLITRK1 ZFYVE16 PGR ABCB11 XRN1 ASAP2 RFK IKZF2 SLC7A2 ZNF681 SMG8 MYO5A DMXL1 AK6 KCNIP4 STK17B CSDE1 MR1 SESTD1 ZDHHC21 CCSER1 STRBP MAP1B CASD1 PCDH10 TAOK3 DCLRE1C MBLAC2 SLC26A3 PHIP RNF144B EIF2S3B CXXC4 ISOC1 TRMT5 IREB2 MOB1B ACTR3 ATXN7L1 MUC17 CROT MIER1 MGAT4C CSN2 ELAVL4 TNRC6A ZNF229 SYNJ1 SUSD4 RBM23 PAPOLG NEGR1 ARPC5 TP53TG3F MARCHF1 FUT9 HGSNAT CT47A8 NKX6-1 FBXO33 RFTN2 ORC4 CT47A2 RGS21 PCDH17 NHLRC2 IL7R TBC1D14 EPB41 CLSTN2 C18orf21 HNRNPA0 ANXA7 RAD50 MFSD6 RP2 RAB9B KLF15 TRIM64B OLFM3 CLEC12B PTGR3 CCDC169 RAB3B FNDC3A DENND6A PCDH9 ADAM10 CT47A1 MYEF2 ZNF891 NFIB FREM2 NRG3 CDNF SAMD4A CYP24A1 PLCB4 OR52A1 SMC6 LRRTM2 ZNF780B F2R NBEA CAPN2 STC1 SLC35A3 SV2C ATG7 RPS6KA3 PSMA8 IMPACT ANKRD34A TRA2B RNASEH2B FOXJ3 FGF10 USP15 TOX3 DOCK9 GRK3 CT47A11 ACTR10 CSRNP3 WDR44 WDFY3 DEGS1 TMEM67 DGKI RCOR1 SCAF11 GRAMD1C STXBP4 PAIP2B ANGPTL1 SLCO5A1 YTHDF3 TIAM1 DVL3 DIRAS2 ITGB8 XPO1 NBPF12 CAMK4 CXADR TMEM196 NHS FARSB OR51E2 RHOT1 TRAM1 NRXN3 IQCK MRTFB TP53INP1 PSD3 CT47A6 ZBTB37 CT47B1 ARHGEF12 TEX14 UBLCP1 SLC2A2 OTUD4 PCDHB11 TAPBP ZNF665 ZNF677 SERF1B SCFD1 CT47A7 KCTD12 POF1B NDST3 MNAT1 KCNB1 SLC46A3 ZNF280C C21orf91 GPHN DHRS12 RBKS TET2 PPP2R5C FRMD6 GDF11 NCOA7 SEPTIN11 FNIP1 TUSC3 AP3D1 BNIP3L RAN TRIM36 RBAK NRBP2 ING1 CALCB UGGT1 TCF3 POLE4 SMAD4 MUTYH SRD5A3 MRPL35 ADGRA1 CIBAR1 NRG1 PLCZ1 NPAS2 ZFC3H1 DICER1 CRIPT PADI4 KIF5C LRP11 SLC15A2 ZNF813 MYCBP2 ASAP1 PIK3C2A TMEM154 PEX13 ENOSF1 SLC35F5 NPNT CCDC186 STS CAMK1D SMC4 ZBTB11 ZFP28 AGPAT5 ADAMTS20 NOL4L KLHL7 FLT1 SGMS2 CYGB NOLC1 ACBD3 PLGLB1 TRAM1L1 SMAD2 RILPL2
Column: media-9.xlsx-GENE_all-Unnamed_80
Caption: the total 64 miRNAs identified, 50 had targets commonly predicted by all three software (**Supplementary Table 7**)

Genes (185): TSHZ1 PCLO MFAP3L NBPF12 GPHN TOMM5 RBAK CLOCK MB21D2 VWC2 TP53INP1 MED4 WSB1 ADGRA1 TRPS1 ZNF665 SAMD4A KCNB1 DENND5B DMXL1 LPCAT2 CSRNP3 SYNJ1 AZIN1 RCOR1 MAP1B ZNF99 CAT PTPRS CEBPA TNRC6B ANGPTL1 CRIPT YTHDF3 HCN1 NBEA DEPDC5 TRIM33 MYCBP2 TNRC6C ZNF382 FGD6 DOCK9 DIS3 CYGB PCDH9 ZNF585A GDAP2 CPOX RFK ZFP1 ZBTB11 PTHLH BACH2 HECA NEUROD1 SLC35A3 OTUD4 CACNA1G GPATCH2 TNRC6A PAX3 BCL11A SEC23A ZNF697 KCNQ5 CWC27 FBXO33 NOLC1 PFDN4 CHD7 CSN2 TAPBP ZSCAN31 NSUN6 PRKRA LPGAT1 XRN1 SEC14L1 ZSCAN26 DICER1 ROCK1 DAG1 NRXN3 AP1S2 STT3A CAMK1D LPP DMD TRIM55 CDIN1 KLHL5 CFLAR MUC17 WASHC4 RBL2 TANK ERG RCAN2 PHF20L1 MEX3B ZNF652 ADGRE3 EFR3A XPO1 CACNA1D NHLRC2 MMAA TAOK3 ZNF529 FER CACNB4 PGR DCUN1D5 MEGF10 NOVA2 ENOSF1 ZBTB41 TBC1D14 POLI RALGPS1 WDR44 DHRS12 GUCY1A2 ACTR3 SMC6 NRXN1 CROT USP38 EPC2 ARHGEF12 PHLPP1 PAX5 SHANK2 FGF14 ZDHHC15 STK38L OSBPL6 SANBR GYG1 PSMA8 PALS2 RPL37 MYO5A STK35 TMEM161B CHMP7 CELF4 BMS1 CNN3 ORC4 ARPC5 LMBRD2 MRS2 NR3C1 IL2 SULT1E1 PAX6 ELOVL5 MAST4 ZDHHC21 KCNA4 KLF15 KCNK9 FNDC3A ZFC3H1 FBXO22 ZNF280D TCF4 ACTC1 ZNF564 TRIM36 OPA3 SPC25 GUCY1B1 CDKN1B ADAMTS9 ANKRD34A NLGN1 IKZF2 ASAP2 ELAVL4 F2R KCTD3 LIN7A
Column: media-9.xlsx-GENE_all-Unnamed_81
Caption: the total 64 miRNAs identified, 50 had targets commonly predicted by all three software (**Supplementary Table 7**)

Genes (9): CPSF6 EDEM3 PRKAA2 ETNK1 CPSF2 SELENOI STOM PELI1 UBA6
Column: media-9.xlsx-GENE_all-Ov_miRNA_EV_28
Caption: the total 64 miRNAs identified, 50 had targets commonly predicted by all three software (**Supplementary Table 7**)

Paper: PMC10245807 (part 8 of 20)
